Gene lists read by software from the paper's tables and supplementary files (Rummagene). Names were converted to human gene symbols, whatever the organism studied; row order is not kept.

Genes (539): ACAT1, ACIN1, ACTB, ACTBL2, ACTC1, ACTN4, AGL, AHCY, AIMP2, ALDOA, ALDOC, ALYREF, AMOT, ANP32A, ANP32B, AP2B1, AP2M1, ARGLU1, ARID2, ATP1A1, ATP5F1A, ATP5F1B, ATP5F1D, ATP5PO, BAG4, BCL7C, BCLAF1, BOLA2, C1QBP, C1orf35, CAD, CALM3, CANX, CAPRIN1, CAPZA1, CAPZB, CARM1, CAT, CCAR1, CCT2, CCT3, CCT4, CCT5, CCT6A, CCT7, CCT8, CD59, CDC42BPA, CDC5L, CDK11B, CDK18, CFL1, CHCHD3, CHD4, CHERP, CKAP4, CKMT1A, CLTA, CLTB, CLTC, CORO1C, COXFA4, CPSF1, CPSF2, CTNNA2, CTNNB1, CTPS1, DARS1, DAZAP1, DBN1, DCTN2, DDB1, DDX1, DDX17, DDX21, DDX23, DDX3X, DDX41, DDX46, DDX5, DHX15, DHX9, DKC1, DLAT, DLD, DLST, DNAJA1, DNAJB11, DNAJC10, DOCK7, DSG2, DUT, DYNC1H1, DYNC1I2, DYNLL1, DYNLRB1, DYNLT1, EARS2, EDF1, EEF1A1, EEF1B2, EEF1D, EEF1E1, EEF1G, EEF2, EFHD2, EFTUD2, EIF3A, EIF3B, EIF3C, EIF3D, EIF3E, EIF3F, EIF3G, EIF3I, EIF3K, EIF4A2, EIF4E, EIF4G1, ELAVL1, ELOB, ELOC, ENO1, ENO3, ENY2, EPRS1, ERH, EWSR1, EXOSC1, EXOSC2, EXOSC5, FASN, FAU, FBL, FLII, FLNA, FLOT2, FUS, G3BP2, GAPDH, GAR1, GATAD2A, GATAD2B, GCKR, GFAP, GLA, GLG1, GNA12, GNAI1, GNAI2, GNAI3, GNAO1, GNAS, GNB1, GNB2, GSN, H1-0, H1-10, H1-3, H2AC8, H2AZ1, H2BC11, H2BC12, H3C1, H4C6, HADHA, HADHB, HDAC1, HNRNPA0, HNRNPA1, HNRNPA2B1, HNRNPA3, HNRNPAB, HNRNPC, HNRNPD, HNRNPDL, HNRNPF, HNRNPH1, HNRNPH2, HNRNPH3, HNRNPK, HNRNPL, HNRNPM, HNRNPR, HNRNPU, HNRNPUL1, HSP90AA1, HSP90AB1, HSP90B1, HSPA1A, HSPA1L, HSPA4, HSPA5, HSPA6, HSPA8, HSPA9, HSPD1, HSPE1, IARS1, IGF2BP1, IGF2BP3, ILF2, ILF3, IMPDH2, IRS4, ISY1, JUP, KARS1, KGD4, KHSRP, KPNA2, KPNB1, KTN1, LANCL1, LARP1, LARS1, LDHB, LGALS3BP, LIMA1, LIN28B, LRCH3, LRRFIP2, LUC7L, LUC7L2, LUC7L3, LYAR, LYN, MATR3, MBD2, MEA1, MFAP1, MMP2, MPRIP, MRPL12, MRPL16, MRPL27, MRPL44, MRPL53, MRPS11, MRPS14, MRPS26, MRPS28, MRPS31, MRPS33, MRPS7, MRPS9, MTA1, MTA2, MYH10, MYH11, MYH14, MYH7B, MYH9, MYL1, MYL12B, MYL6, MYL6B, MYO18A, MYO1B, MYO1C, MYO1D, MYO5A, MYO6, MYO9A, NACA, NAP1L1, NCBP2, NEFH, NEFM, NHP2, NKRF, NME1, NONO, NOP2, NPM1, NUCLEOLIN, NUDT1, NUDT21, PABPC1, PABPC1L2B, PABPC4, PARP1, PCBD1, PCBP2, PCMT1, PDCD2L, PDCD6, PDHA1, PDHB, PDIA6, PDXK, PGAM5, PHB1, PHF5A, PHGDH, PKM, POTEJ, PPP1CC, PPP1R12A, PRDX1, PRDX2, PRDX3, PRDX4, PRMT1, PRPF19, PRPF38A, PRPF6, PRPF8, PRSS3, PSMA5, PSMA6, PSMA7, PSMB2, PSMB3, PSMB5, PSMB6, PSMC1, PSMC4, PSMC5, PSMD2, PSMD4, PSMD6, PSMD7, PTBP1, PUF60, PYCR3, QDPR, QPCT, RAI14, RAMAC, RAN, RARS1, RBBP4, RBBP7, RBM10, RBM14, RBM17, RBM25, RBM34, RBM39, RBMS1, RBMX, RNMT, RNPS1, RPL10, RPL10A, RPL11, RPL12, RPL13, RPL13A, RPL14, RPL15, RPL17, RPL18, RPL18A, RPL19, RPL21, RPL22, RPL22L1, RPL23, RPL23A, RPL24, RPL26, RPL26L1, RPL27, RPL27A, RPL28, RPL29, RPL3, RPL30, RPL31, RPL32, RPL35, RPL35A, RPL36AL, RPL37A, RPL38, RPL4, RPL5, RPL6, RPL7, RPL7A, RPL8, RPLP0, RPLP1, RPLP2, RPS10, RPS11, RPS12, RPS13, RPS14, RPS15A, RPS16, RPS17, RPS18, RPS19, RPS2, RPS20, RPS21, RPS23, RPS24, RPS25, RPS26, RPS27, RPS27A, RPS28, RPS29, RPS3, RPS3A, RPS4X, RPS5, RPS6, RPS7, RPS8, RPS9, RPSA, RRBP1, RRP1B, RSL1D1, RSRC2, RTCB, RTRAF, SAP30BP, SDF2L1, SDHA, SEC13, SEC23A, SERBP1, SET, SF3A1, SF3A2, SF3A3, SF3B1, SF3B2, SF3B3, SF3B4, SF3B5, SF3B6, SFPQ, SLC25A5, SLIRP, SMARCA4, SMARCC1, SMARCC2, SMARCE1, SMU1, SNAP23, SNRNP200, SNRNP27, SNRNP40, SNRNP70, SNRPA, SNRPA1, SNRPB, SNRPC, SNRPD1, SNRPD2, SNRPD3, SNRPE, SNRPF, SNU13, SNW1, SNX9, SPECC1L, SPTAN1, SPTBN1, SPTBN2, SRP14, SRP9, SRRM1, SRRM2, SRSF1, SRSF10, SRSF11, SRSF3, SRSF4, SRSF6, SRSF7, SSB, SSBP1, STAU1, STRAP, SUB1, SYNCRIP, SYNE2, TAF10, TAF15, TAF9, TCOF1, TCP1, TFG, TFRC, THRAP3, TIA1, TMOD3, TNRC6B, TNRC6C, TOP1, TP53, TPM1, TPM2, TPM3, TPM4, TPP1, TPR, TRA2A, TRA2B, TRIM21, TRIM28, TSLIG3A, TUBA1A, TUBA1B, TUBA1C, TUBA3D, TUBA4B, TUBA8, TUBB, TUBB4B, TUFM, TXN, U2AF2, U2SURP, UBAP2L, VCP, VIM, WDR5, WDR82, XRCC6, XRN2, YAE1, YBX1, YBX3, YES1, YPEL5, YWHAB, YWHAE, YWHAG, YWHAZ, ZNF326
Column: ppat.1006758.s006.xlsx-Unfiltered_data-Unnamed_2
Caption: Fig 2, **S2 Table**  Mass spectrometry data.(XLSX)  Click here for additional data file

Genes (496): ACAT1, ACIN1, ACTN4, AGL, AHCY, AIMP2, ALDOA, ALDOC, ALYREF, AMOT, ANP32A, ANP32B, AP2B1, AP2M1, ARGLU1, ARID2, ATP1A1, ATP5F1A, ATP5F1B, ATP5F1D, ATP5PO, BAG4, BCL7C, BCLAF1, BOLA2, C1QBP, C1orf35, CAD, CALM3, CANX, CAPRIN1, CAPZB, CARM1, CAT, CCAR1, CCT2, CCT3, CCT4, CCT5, CCT6A, CCT7, CCT8, CD59, CDC42BPA, CDC5L, CDK11B, CDK18, CFL1, CHCHD3, CHD4, CHERP, CKAP4, CKMT1A, CLTA, CLTB, CLTC, CORO1C, COXFA4, CPSF1, CPSF2, CTNNA2, CTNNB1, CTPS1, DARS1, DAZAP1, DCTN2, DDB1, DDX1, DDX17, DDX21, DDX23, DDX3X, DDX41, DDX46, DDX5, DHX15, DHX9, DKC1, DLAT, DLD, DLST, DNAJA1, DNAJB11, DNAJC10, DOCK7, DSG2, DUT, DYNC1H1, DYNC1I2, DYNLL1, DYNLRB1, DYNLT1, EARS2, EDF1, EEF1A1, EEF1B2, EEF1D, EEF1E1, EEF1G, EEF2, EFHD2, EFTUD2, EIF3A, EIF3B, EIF3C, EIF3D, EIF3E, EIF3F, EIF3G, EIF3I, EIF3K, EIF4A2, EIF4E, EIF4G1, ELAVL1, ELOB, ELOC, ENO1, ENO3, ENY2, EPRS1, ERH, EXOSC1, EXOSC2, EXOSC5, FASN, FAU, FBL, FLII, FLNA, FLOT2, G3BP2, GAPDH, GAR1, GATAD2A, GATAD2B, GCKR, GFAP, GLA, GLG1, GNA12, GNAI1, GNAI2, GNAI3, GNAO1, GNB1, GNB2, GSN, H1-0, H1-10, H2AC8, H2AZ1, H2BC11, H2BC12, H3C1, HADHA, HADHB, HDAC1, HNRNPA0, HNRNPA1, HNRNPA3, HNRNPAB, HNRNPC, HNRNPD, HNRNPDL, HNRNPF, HNRNPH1, HNRNPH2, HNRNPH3, HNRNPL, HNRNPM, HNRNPR, HNRNPU, HNRNPUL1, HSP90AA1, HSP90AB1, HSP90B1, HSPA4, HSPD1, HSPE1, IARS1, IGF2BP1, IGF2BP3, ILF2, ILF3, IMPDH2, IRS4, ISY1, JUP, KARS1, KGD4, KHSRP, KPNA2, KPNB1, KTN1, LANCL1, LARP1, LARS1, LDHB, LIMA1, LIN28B, LRCH3, LRRFIP2, LUC7L, LUC7L2, LUC7L3, LYAR, LYN, MATR3, MBD2, MEA1, MFAP1, MMP2, MPRIP, MRPL12, MRPL16, MRPL27, MRPL44, MRPL53, MRPS11, MRPS14, MRPS26, MRPS28, MRPS31, MRPS33, MRPS7, MRPS9, MTA1, MTA2, MYH7B, MYL1, MYO18A, MYO1B, MYO1C, MYO1D, MYO5A, MYO6, MYO9A, NACA, NAP1L1, NCBP2, NEFH, NEFM, NHP2, NKRF, NME1, NONO, NOP2, NPM1, NUCLEOLIN, NUDT1, NUDT21, PABPC1, PABPC1L2B, PABPC4, PARP1, PCBD1, PCBP2, PCMT1, PDCD2L, PDCD6, PDHA1, PDHB, PDIA6, PDXK, PGAM5, PHB1, PHF5A, PHGDH, PKM, PPP1CC, PPP1R12A, PRDX1, PRDX2, PRDX3, PRDX4, PRMT1, PRPF19, PRPF38A, PRPF6, PRPF8, PRSS3, PSMA5, PSMA6, PSMA7, PSMB2, PSMB3, PSMB5, PSMB6, PSMC1, PSMC4, PSMC5, PSMD2, PSMD4, PSMD6, PSMD7, PTBP1, PUF60, PYCR3, QDPR, QPCT, RAI14, RAMAC, RAN, RARS1, RBBP4, RBBP7, RBM10, RBM14, RBM17, RBM25, RBM34, RBM39, RBMS1, RBMX, RNMT, RNPS1, RPL10, RPL10A, RPL11, RPL12, RPL13, RPL13A, RPL14, RPL15, RPL17, RPL18, RPL18A, RPL19, RPL21, RPL22, RPL22L1, RPL23A, RPL24, RPL26, RPL26L1, RPL27, RPL27A, RPL28, RPL29, RPL3, RPL30, RPL31, RPL32, RPL35, RPL35A, RPL36AL, RPL37A, RPL38, RPL4, RPL5, RPL6, RPL7, RPL7A, RPL8, RPLP0, RPLP1, RPLP2, RPS10, RPS11, RPS12, RPS13, RPS14, RPS15A, RPS16, RPS17, RPS18, RPS19, RPS2, RPS20, RPS21, RPS23, RPS24, RPS26, RPS27, RPS28, RPS29, RPS3, RPS3A, RPS4X, RPS5, RPS6, RPS7, RPS8, RPS9, RPSA, RRBP1, RRP1B, RSL1D1, RSRC2, RTCB, RTRAF, SAP30BP, SDF2L1, SDHA, SEC13, SEC23A, SERBP1, SET, SF3A1, SF3A2, SF3A3, SF3B1, SF3B2, SF3B3, SF3B4, SF3B5, SF3B6, SFPQ, SLIRP, SMARCA4, SMARCC1, SMARCC2, SMARCE1, SMU1, SNAP23, SNRNP200, SNRNP27, SNRNP40, SNRNP70, SNRPA, SNRPA1, SNRPB, SNRPC, SNRPD1, SNRPD2, SNRPD3, SNRPE, SNRPF, SNU13, SNW1, SNX9, SPECC1L, SPTAN1, SPTBN1, SPTBN2, SRP14, SRP9, SRRM1, SRRM2, SRSF1, SRSF10, SRSF11, SRSF3, SRSF4, SRSF6, SRSF7, SSB, SSBP1, STAU1, STRAP, SUB1, SYNCRIP, SYNE2, TAF10, TAF9, TCOF1, TCP1, TFG, TFRC, THRAP3, TIA1, TMOD3, TNRC6B, TNRC6C, TOP1, TP53, TPM1, TPM2, TPM4, TPP1, TPR, TRA2A, TRA2B, TRIM21, TRIM28, TSLIG3A, TUBA4B, TUFM, TXN, U2AF2, U2SURP, UBAP2L, VCP, WDR5, WDR82, XRCC6, XRN2, YAE1, YES1, YPEL5, YWHAB, YWHAE, YWHAG, YWHAZ, ZNF326
Column: ppat.1006758.s006.xlsx-After_Top3-Unnamed_2
Caption: Fig 2, **S2 Table**  Mass spectrometry data.(XLSX)  Click here for additional data file

Genes (226): AHCY, ALDOA, ALYREF, ATP5F1A, ATP5F1B, BAG4, BCLAF1, C1orf35, CAD, CALM3, CCT2, CCT3, CHERP, CLTA, CLTB, CLTC, DARS1, DDX1, DDX17, DDX21, DDX3X, DDX41, DDX46, DDX5, DHX15, DHX9, DLAT, DYNC1H1, DYNLL1, EEF1A1, EEF1B2, EEF1D, EEF1G, EIF3B, EIF4A2, ELOB, EPRS1, ERH, FASN, FAU, FLNA, GAPDH, GATAD2B, GNAI3, GNB1, H1-10, H2AC8, H2AZ1, H2BC11, H2BC12, H3C1, HNRNPA0, HNRNPA1, HNRNPA3, HNRNPAB, HNRNPC, HNRNPD, HNRNPDL, HNRNPF, HNRNPH1, HNRNPH2, HNRNPH3, HNRNPL, HNRNPR, HNRNPU, HNRNPUL1, HSP90AA1, HSP90AB1, HSP90B1, HSPA4, IGF2BP1, IGF2BP3, ILF2, ILF3, LARP1, LUC7L, LUC7L2, MFAP1, MTA1, MYO1B, MYO1C, MYO6, NKRF, NONO, NPM1, NUCLEOLIN, NUDT1, NUDT21, PABPC1, PABPC1L2B, PABPC4, PARP1, PCMT1, PDCD6, PGAM5, PHGDH, PRDX1, PRDX3, PRPF19, PRPF38A, PSMA5, PSMA7, PSMB5, PSMB6, PSMD4, PUF60, QPCT, RBM10, RBM14, RBM39, RBMX, RPL10, RPL10A, RPL11, RPL12, RPL13, RPL13A, RPL14, RPL15, RPL17, RPL18, RPL18A, RPL19, RPL21, RPL22, RPL23A, RPL24, RPL26, RPL26L1, RPL27, RPL27A, RPL28, RPL29, RPL3, RPL30, RPL31, RPL32, RPL35, RPL35A, RPL37A, RPL38, RPL4, RPL5, RPL6, RPL7, RPL7A, RPL8, RPLP0, RPLP1, RPLP2, RPS10, RPS11, RPS12, RPS13, RPS14, RPS15A, RPS16, RPS17, RPS18, RPS19, RPS2, RPS20, RPS21, RPS23, RPS24, RPS26, RPS27, RPS29, RPS3, RPS3A, RPS4X, RPS5, RPS6, RPS7, RPS8, RPS9, RTCB, SAP30BP, SERBP1, SET, SF3A1, SF3B1, SF3B2, SF3B3, SF3B5, SFPQ, SMARCC1, SMARCC2, SNRNP40, SNRNP70, SNRPA, SNRPA1, SNRPB, SNRPC, SNRPD1, SNRPD2, SNRPD3, SNRPE, SNU13, SPTAN1, SPTBN1, SRRM1, SRRM2, SRSF1, SRSF3, SRSF4, SRSF6, SRSF7, TCP1, TFG, THRAP3, TNRC6B, TPM1, TPM2, TPM4, TPR, TRIM21, TSLIG3A, TUBA4B, TUFM, U2AF2, U2SURP, YAE1, YWHAE, YWHAG, YWHAZ
Column: ppat.1006758.s006.xlsx-After_Top3_SAINT-Unnamed_2
Caption: Fig 2, **S2 Table**  Mass spectrometry data.(XLSX)  Click here for additional data file

Paper: PMC5738113
